Paper: PMC5983965
Source: Rummagene, which extracts columns of genes from supplementary tables. Genes are given as human symbols even where the study used another organism, and not in the table's order.

Column: mmr-17-06-7737.nxml--Gene
Caption: detect the most dysregulated genes of significance, we presented the top 10 DEGs in **Table I**  Differently expressed genes between strabismic cases and normal controlsTNMDHBBFNDC1PTHLHCRISPLD1NPTX2COL1A2CHRDL1CYS1SFRP2
Genes (10): CHRDL1, COL1A2, CRISPLD1, CYS1, FNDC1, HBB, NPTX2, PTHLH, SFRP2, TNMD
